Paper: PMC11096619
Source: Rummagene, which extracts columns of genes from supplementary tables. Genes are given as human symbols even where the study used another organism, and not in the table's order.

Column: mmc1.pdf-1-Gene; mmc6.pdf-6-Gene
Genes (14): AFP ALB FOXA2 GATA4 GUSB HNF4A ISL1 NANOG NES NKX2-5 PAX6 PDGFRA POU5F1 SOX1

Column: mmc2.xlsx-common_all-Unnamed_0
Genes (177): ADM AGAP2 AIPL1 AMOTL2 ANGPTL1 ARC ATAD3C ATXN7L2 BHLHE40 BHLHE41 CAVIN1 CCN1 CCN3 CD248 CDC42EP1 CDC42EP3 CH25H CHRM4 CLDN9 CSRNP1 CSRNP3 CX3CL1 CXCL5 CYP1B1 DCLK1 DES DNAI3 DNAJC22 DUSP2 DUSP4 DUSP5 DUSP6 DUSP9 EDNRB EFNA1 EGR1 EGR2 EGR3 EGR4 EMILIN2 EPHA2 F3 FBXO43 FGF19 FGF23 FNDC5 FOS FOSL1 GABBR1 GAD1 GADD45B GJA3 GJB2 GPR50 GRHL3 HAS3 HBA2 HES1 HIC1 HR HRH1 IER2 IER3 IL2RB ITK JUN JUNB KAT2B KCNA1 KCNE3 KCNF1 KLF10 KLF3 KLK6 LEF1 LFNG LONRF2 LONRF3 LPAR6 LRAT LYPD1 MAFF MAP3K14 MCOLN3 MNT MT1E MT1M MUC12 MYB MYC NAB1 NAB2 NAT16 NKAIN4 NUAK2 OSGIN2 P2RY11 PCDH10 PDCD1 PDE4A PDE4B PDGFB PDGFRA PDP1 PER2 PEX11A PHLDA1 PHLDA2 PLCH2 PLEKHA2 PLIN2 PNCK POU4F1 PPP1R3B PRDM1 PTPN7 PTPRB PXDC1 RAB3A RAB7B RASD1 RASGEF1B RASGRP2 RHOH RNF227 RTL5 RUNX1 SACK1E SAMD11 SEMA3C SERPINB8 SERPINE1 SERTAD1 SGMS2 SH2B3 SLC30A2 SLC35D3 SLC38A3 SLFN12 SMAD7 SMIM43 SNAI1 SOX1 SOX18 SP9 SPHK1 SPIB SPRY2 SPRY4 SSTR3 ST8SIA2 STC1 SYNJ2 TAGLN3 TGFB1 THBS1 TMC8 TNFAIP3 TNFRSF12A TNS4 TPO TRIML2 TYW1B VASN VSNL1 VWA5B2 WNT3 ZBTB1 ZBTB8B ZCCHC12 ZNF436 ZNF469 ZNF491 ZNF624 ZNF774 ZSCAN2 ZSWIM4
